Paper: PMC4837895
Gene lists read by software from the paper's tables and supplementary files (Rummagene). Names were converted to human gene symbols, whatever the organism studied; row order is not kept.

Column: v1.xml-Table_1-Microarray_confirmation
Genes (11): EFEMP1, HSPD1, CD55, NPTX2, CCN2, ADM, MMP9, NOS3, HGF, IGF1, MEGF10
